Paper: PMC12894723
Source: Rummagene, which extracts columns of genes from supplementary tables. Genes are given as human symbols even where the study used another organism, and not in the table's order.

Column: 41598_2026_Article_35432.nxml-Table_3-Molecules; 41598_2026_Article_35432.nxml-Table_4-Molecules; 41598_2026_Article_35432.nxml-Table_5-Molecule; 41598_2026_Article_35432.nxml-Table_6-Molecules; 41598_2026_Article_35432.nxml-Table_7-Molecules; and 2 more
Genes (7): ALYREF, BAG6, C6orf47, CLIC1, GPANK1, MSH5, PRB3
